Source: Rummagene, which extracts columns of genes from supplementary tables. Genes are given as human symbols even where the study used another organism, and not in the table's order.

Genes (13): DGAT1, ELOVL6, FASN, GPAM, GPAT4, PLIN2, PPARG, RPS9, SCD, SREBF1, UXT, XBP1, XDH
Column: ijms-25-09923.nxml-Table_1-Gene

Paper: PMC11432623
